Paper: PMC3495919
Gene lists read by software from the paper's tables and supplementary files (Rummagene). Names were converted to human gene symbols, whatever the organism studied; row order is not kept.

Column: pone.0048503.s006.docx-0-Unnamed_0
Caption: All of these genes were checked for exonic non-synonymous mutations in BxPC-3 and JoPaca-1 (**Table S2**)  Most commonly observed mutations in pancreatic cancer listed for BxPC-3 and JoPaca-1. Listed here are non-synonymous coding mutations of the top-17 mutated genes for pancreatic cancer (according to the COSMIC database) as well as BRCA1/2, PALLD and PALB2 (OMIM database) for BxPC-3 and JoPaca-1. Mutated bases are shown beneath each cell line with the respective read counts in parentheses. The degree of mutation is given in percent. SMAD4 is largely deleted in BxPC-3 and JoPaca-1.(DOCX)  Click here for additional data file
Genes (10): APC, ATRX, BRCA1, BRCA2, KMT2C, KRAS, MEN1, PALLD, SMARCA4, TP53

Column: pone.0048503.s007.docx-0-3
Caption: non-coding variations associated with pancreatic cancer were obtained from genome wide association studies (GWAS) (**Table S3**)  Selected SNPs from genome wide association studies in pancreatic cancer listed for BxPC-3 and JoPaca-1. The table lists significant non-coding variations for PDAC and their degree of mutation in the cell lines BxPC-3 and JoPaca-1. Mutations were selected from genome wide association studies up to January 2012. Sources can be identified by the first three letters of the first authors' last names: Innocenti [41], Low [42], Petersen [43], [44], Diergaarde [45], and Rizzato [46]. Mutated (mut) and wildtype (wt) bases are shown beneath each cell line with the respective read counts. The degree of mutation is given in percent.(DOCX)  Click here for additional data file
Genes (18): ABO, ARL4C, BICD1, BTRC, CAMK4, DCP1B, DPP6, FAM91A1, FOXQ1, GGT1, MYO1D, PRKN, PRPSAP2, RNF149, SHH, THSD7B, UBASH3B, WWOX
